Paper: PMC6696460
Gene lists read by software from the paper's tables and supplementary files (Rummagene). Names were converted to human gene symbols, whatever the organism studied; row order is not kept.

Column: ijms-20-03652.nxml--Targets
Caption: markers [101]. Although studies on exosomal lncRNAs-mediated the expression of cadherins are relatively few (**Table 1**)  Summary of tumor-derived exosomal non-coding RNAs mediating the instability of cadherinsE-cadherinVE-cadherinDNMT1PTEN PDCD4ZEB1miR-200 familyMMP-2
Genes (5): CDH5, DNMT1, MMP2, PTEN, ZEB1
